Source: Rummagene, which extracts columns of genes from supplementary tables. Genes are given as human symbols even where the study used another organism, and not in the table's order.

Genes (6): B2M, H6PD, HPRT1, RPL30, RPL4, SDHA
Column: genes-11-00372.nxml--Reference_Gene
Caption: level of expression and statistical significance. Selected genes with designed primers are presented in **Table 3**  Gene panel selected for validation of the microarray experiment using the RT-qPCR method. Gene selection was done based on the microarray experimentGPR55GPR126TNFSF8GGCL1IL1RAPL2

Paper: PMC7230526
